Paper: PMC13753672 (part 51 of 61)
Source: Rummagene, which extracts columns of genes from supplementary tables. Genes are given as human symbols even where the study used another organism, and not in the table's order.

Column: PTR-40-6154-s001.xlsx-Sheet1-Unnamed_169
Genes (2229): SPARCL1, HMGCR, ITGB4, GLI3, PRSS53, PARPBP, EHD3, ZMYM3, TBXA2R, COL5A3, LCTL, CELF3, IFT80, PAPPA2, TPX2, ACAT1, PRPF40A, CDC42EP3, SLC2A10, MN1, S100A1, MYORG, GPHA2, ARHGEF39, RSU1, CCDC159, RASL12, TIMP1, TCF19, ARSJ, GPC6, PALS1, UBA7, DIAPH2, BMPR2, COL11A1, RAD51AP1, H3C10, LIX1L, PNMA1, MUTYH, PRR33, FAM114A1, TMEM45A, CLDN9, EPM2A, SMC4, GAMT, GJB5, NCKAP5, CEP192, MSI2, PLPP3, RYR1, REXO2, IGSF6, CREB5, MAP9, RBM41, SLC16A3, ISOC1, TMEM176A, IGLON5, SMAD6, BLM, YTHDF3, ADAMTS10, SQLE, H2AX, GPC3, HECTD2, CETN3, ACTN3, PCDHB13, PLEC, IP6K3, LIPG, FER, CCDC89, PHF19, SECISBP2L, HNRNPH1, ZC3H7A, TAGLN2, TNNI3, STEAP4, MBNL2, WNK3, RAPGEF5, CLCN6, GPR146, CENPT, ADAMTS6, FMR1, TEAD3, PRR22, CTSH, TMSB10, PCDHGB6, H2BC9, CHTF18, RTKN, BICRA, CDC20, ENPP3, PEAR1, RAB27A, COL16A1, BNC2, OXCT1, FADS2, NEMF, NOG, USP34, STC1, IGF1R, PI16, RSBN1L, ODAD1, BORA, AGER, PCDHGA9, KIF18B, CWF19L2, PCDHGA3, PANK1, PPP4R3B, ACOT11, SERPING1, DBT, PCDHB7, EGFL8, NIBAN1, RPGR, FAM161A, ZBTB26, UTRN, SLC25A24, MAP3K14, SYNE2, HMGCS1, S100G, DQX1, UVSSA, FN1, ZC3H6, OAS2, DYNLT3, HGF, FAT1, KIF22, FRK, TRPM3, TNFRSF14, PLP1, CRIM1, PLEKHF1, ABI3BP, EMILIN1, NCAPH, SANBR, RAB3IL1, ABCC3, ARHGAP29, VILL, PHKA2, PCDHGA10, ITGA6, GAS7, PJA2, ME3, NCOR1, PCDHB9, LGI4, PDE8B, SREBF2, KDM7A, TSGA10, SUSD2, SPP1, THPO, CRYL1, ADAMTS14, ZDHHC21, MFSD2B, TBX6, AURKB, FAR2, RINL, OXR1, ATP10A, PGAP1, COL5A1, CYP4B1, NUP210L, UBXN2B, LRRC39, SPEG, NAALAD2, UBE2C, STARD13, ATAD2B, CYP39A1, CMC4, CXXC4, NMNAT3, DEK, NPPA, STMN1, BBX, SRI, CCDC74A, NCAPD2, SP4, KIF6, FXYD3, SCAI, CHMP4C, RASGRP3, PCDHGA8, GLRX, KRT7, CLMN, ARGLU1, SYT13, PARP14, ANKRD55, PAQR4, RCN3, ABCA1, RESF1, DUSP23, WNT2B, FDFT1, GALNT15, TSPAN32, DSE, NRIP2, RBMS1, GPR153, ASAH2, FZD5, SNX18, TSPAN2, AP3B2, AQP1, PCDHB5, RBM25, PLXNA3, AGAP2, P4HA3, LRRC4C, NOTCH3, GLCCI1, PPL, CD82, TMEM184A, IRF9, FANCA, GSAP, ITGAE, MMAB, SEMA3C, RRM2B, ANKRD26, CUBN, HSD17B7, SHROOM3, SMARCA1, TST, SPACA6, LLGL2, CPEB2, H2AC6, CDC25C, ALMS1, TSLP, N4BP2, KRABD3, DST, ARAP1, GREM1, PRSS23, TRIL, COXFA4L2, TTC3, RBP1, TMEM63A, S100A10, PTMS, SNX32, EVI5L, CLK1, SPATS1, CPQ, COL6A1, WNT4, OSBPL8, KLF3, PKNOX2, CCDC138, ARHGEF9, WDR6, SLC2A6, ESCO1, KANTR, KRCC1, ELOVL6, LRPAP1, SMIM40, TMC4, PPIG, THSD4, DYNC2H1, CISH, BMF, TRMU, HOXA6, CBX5, SLC38A4, SAMHD1, LENG8, WASHC4, RIN2, CSAD, PIBF1, MECOM, RANBP2, UNC13C, CKAP2L, TMEM191C, RIF1, NEGR1, H4C11, ANXA2, SIK1, ADGRL2, COL4A6, TDRKH, NPR3, ALKBH8, ACADSB, KIRREL1, MELK, ARHGEF10, FANCD2, DEPDC1, HOXD3, ZNF318, CAPRIN2, NUSAP1, SCAPER, FNDC1, KATNAL2, APOBEC1, MASP2, TMEM119, KRT19, NPY1R, MVD, CAVIN1, TFPI, RTL5, NTRK3, SLC10A6, DEPDC1B, GSTM2, MAGED2, PPFIBP2, CROCC2, CDKN2C, ALDOC, CCDC152, SFMBT2, PLCB4, PER3, ARHGAP11A, MR1, PAK3, RASL11B, ARHGEF15, EMC2, HCFC1R1, PRX, ZFTA, CEP83, KAT2B, DIRAS2, IL34, PDCD4, BIRC5, PIK3IP1, SLC46A3, H1-0, ABCB11, OSCP1, ARID4A, EPHB3, IFITM2, FOXO6, MYH10, ZMYM5, CDCA8, EME1, PDGFRB, RGS4, RP2, P3H3, CRACR2A, ATAD2, POLE, FILIP1L, ATP6V1G2, NFATC2, NFATC4, CHD9, LRP1, CLIP4, FZD2, SLC1A3, BACH2, JMJD1C, RGS11, ACSL4, ZFYVE16, ZFYVE21, MDM4, SYTL2, ACLY, TACC3, HOXA3, DCN, FXYD1, CLU, MANEA, PARVA, DTNA, CAVIN2, COL1A1, CD33, ZC2HC1A, GFI1B, BCL2L12, RAB36, CCSER2, SSC5D, LRR1, DMPK, PCLAF, ECSCR, CENPF, PCCB, CNN2, NHS, LIMS1, NEK6, KIF20B, SH3TC2, IFITM1, PXYLP1, TGFB2, CDC6, TNRC18, TPM4, RADIL, ARL5C, ARHGEF40, UBA6, TASOR2, ZBTB1, PNLDC1, PXDN, ECM1, CEP350, SLC25A23, HIVEP3, ACVRL1, LRRC32, FBXO5, FSTL1, ARHGEF28, RFX5, KLHDC8B, CLSPN, RARRES2, FAM199X, FUNDC1, FST, CACNA2D1, TCF7L2, IKBKE, GPC4, IGIP, PLEKHG3, PDP1, KRTCAP3, MEGF6, PLCB1, GP1BB, GAB3, CPAP, MYO9A, ALOX5AP, KTN1, GABBR1, CCDC17, PALM3, LURAP1L, BDP1, REP15, TMEM170B, PPARGC1A, ADGRL1, SLC35G2, FAM156A, FIGNL1, PKP2, ZNF260, ZBTB8A, CNTD1, GPR17, NIPBL, FZD1, LMBRD2, FAM135B, GLI1, RGS8, PYGO1, ABCA4, MACF1, PRC1, PNISR, TMSB4X, EDNRA, EEA1, SKA1, TRIM23, DZIP3, SGCE, HTRA3, DCHS2, GPR39, MEGF9, MARCHF7, PLK4, FHIP1A, SMIM10L1, SNAI2, ECE2, ALPK1, ASAP2, ERICH3, SHOX2, STX11, SMOC2, STARD10, MOSPD2, SLC43A1, SH3RF2, HOXA2, CEP290, CFAP97, CENPQ, LPAR4, TLR2, STK3, INHBA, HMMR, CXCL17, IFT74, NXF3, CYGB, IRS1, GBP7, DNAAF3, FADS3, PBK, SGCD, LCA5L, G2E3, ADHFE1, ANKRD13D, BAHCC1, QKI, TUT4, PDS5B, KLF13, NEMP2, ETV1, GPR68, TMEM106B, ATRX, IRF7, SPIN4, OLFML2B, ABCA5, PRUNE2, ABHD18, HACD4, LIMS2, SERTAD4, CD37, NCAM1, SLC26A2, ODR4, CNTLN, IL18, ANKRD1, HDGFL3, GARIN1B, LACC1, GLI2, RARA, TRPS1, DNM1L, ZCCHC7, PAPOLB, PLSCR2, HSD11B1, TAF9B, SLC4A4, ARHGAP20, PLAG1, NFIB, CCDC141, PTBP3, SULF2, CPED1, PROKR1, SERPINC1, MROH2A, SEMA6D, ZCCHC24, SHCBP1, ERG28, CNOT6, NPHP3, MEIOB, LSS, INTS6L, GRAMD2A, SH3BGRL, GANC, AMT, FUZ, IGFBP7, NR3C1, UBTD2, TRPV1, PIPOX, FAM171A2, SEMA4G, GDPD3, CHST15, MLLT3, TCEA3, PDE3B, CD38, USP11, DEPP1, LIN28B, COL8A1, MKI67, GDPD5, TBC1D8B, CEP89, LDB3, MOV10, STAP2, CASK, FHL3, KAZALD1, ZFC3H1, SLC18A2, DHRS9, TMEM95, H1-4, LPL, ZMYND15, ORM1, AQP5, LIG1, PRKAG3, DNAJC22, PPP3CA, TTC14, YES1, NRBP2, PLEKHA2, MAP2, PPP1R3C, LMO7, RNF5, FIGNL2, SPRED3, WDR72, ARRB1, TGFB3, GGT7, ADCY1, USP53, MINDY2, COQ8A, SMC2, FAM135A, CEP55, CEP70, YY2, TMEM107, SLC25A36, CD74, ZNF431, GHR, SMIM1, VEPH1, PRP4K, CYP2S1, MRGPRF, ULK2, CENPE, DPYSL3, PCYT2, SH3KBP1, COL6A3, MAGI3, CCNL2, FBXO48, FANCI, CCND3, HAS2, PI15, PRRX2, KLF12, RECK, SEPTIN5, EVL, SOX11, DOCK1, RC3H2, FAM169A, PWWP3B, PRR12, FANCB, ARVCF, PGBD1, PPP2R3A, XK, C8G, RERG, NCAPG2, CNTRL, PRR11, PCDHGC5, TET2, SAP25, SLC12A2, EHBP1, BAZ2B, DPY19L4, RAD54B, CYP1B1, SFI1, ZKSCAN2, ZBP1, MT-ND2, HID1, ABHD14B, TUBB, UGGT2, SLC7A3, CD46, MND1, RAB11FIP2, PRSS22, CENPX, FGF7, LPAR6, AGT, SP3, ZBTB37, ATP1B2, FDPS, RPS6KB1, GBP3, SRGAP2, CAPN5, TRPM6, CDHR1, ZKSCAN8, ANKRD16, CCNG2, DDO, PARP9, CENPL, LAMB2, ESCO2, TIPE1, BUB1B, ESF1, SHROOM1, GLIS3, RAC3, SLC16A4, CCND1, CCNA2, VWA5A, MT-ATP6, ZFHX3, TIMP3, CD34, NEK8, GPSM3, ECT2, NEIL3, MAN2A1, DNM3, DAAM2, LAMA4, AURKA, VCL, PANK3, SLC9A9, PLAC8, AKAP12, SPATA1, CSGALNACT1, AACS, PRELID2, DHCR24, MASP1, LGR4, ENOX1, FBLIM1, FCHO2, PIK3C2A, SELENOP, RFX7, NFAT5, STX1B, COL1A2, FGF2, KIF5B, ACSS2, AGFG2, RNASEL, ZNF414, ZBTB42, GLS, SYCP1, BGN, CD2AP, JADE2, NCOA7, MRTFA, F5, RASSF4, TLN2, TNC, AKAP11, CCDC73, ARMC2, STEAP2, PRDM11, RASL11A, NBEAL1, SLAMF8, ANKRD12, SPAG5, ZFP57, SCARF2, PFKP, CRYBG1, RMI1, OMD, KCNRG, AMN1, GAS1, NPAS4, FKBP1B, FAM228B, PNN, MT-ND4, MGA, KCTD14, PCDHGA6, CLOCK, AKAP9, NFIA, RAB6B, ZNF423, CDK6, SAMD12, RSF1, CALHM5, PTPN13, ARHGAP5, MT-ATP8, PLXNA4, ZBTB7C, AFAP1L2, GUF1, RBM20, CYFIP2, DLGAP2, EFNB2, ARHGEF25, NRP1, PHF20L1, SETD2, IZUMO4, IFI44, PCDHB10, SPN, PURA, KMT5C, TMX3, MASTL, CSPP1, NRN1, HYKK, ADAMTSL4, ANKLE1, ERCC6L2, FLRT2, ID1, GBP4, ZRANB3, BST1, CHD6, BOD1L1, MAML2, TAF1, PABIR2, LGALSL, PDLIM2, PHIP, RAB27B, CDK1, SOX9, CORO2B, TANK, BICC1, GAS6, KIF4A, RPGRIP1L, ACTA2, PKD2, STAG2, KCNN3, EBF3, ITGA11, OCRL, CX3CL1, GOLGB1, CCDC66, SEMA3F, PEG3, SPON2, JRKL, PLSCR4, ARHGAP26, FADS1, TMED5, ZBTB16, KIF2C, ANKRD35, CPEB4, MTURN, CACNA1C, ITSN1, MUSTN1, F8, PHYHIPL, CXXC5, GPR162, RGMA, SAA1, FNDC7, WDR44, MIIP, NOL4L, RFX3, WNT6, MAP4K3, TET1, LBH, ITGBL1, GNG2, POLQ, SCD5, GBGT1, AIPL1, RDH10, FBN1, CEP295, MDFI, SEPTIN11, SELENOW, ANGPT4, XPNPEP2, PPP1R3B, MAPK3, RBM4B, PMVK, PPOX, SMC1A, FUBP1, APLN, PLA2G4C, SLK, SVEP1, APLP2, XAF1, CCDC62, E2F7, PCDHB4, FNDC3B, GRIA1, TIMP2, NHSL2, AP1S2, GLIPR2, S100A11, LPIN1, EEIG2, MSRB3, CLEC2D, KRT83, SYN3, TNS2, FARP1, JARID2, WRN, PLEKHA6, DISP2, COL5A2, FOXP1, SORCS1, ALDH4A1, EPHA4, MOB3A, LRRC45, GRPR, MICALL2, S1PR1, NFIX, UBE2L6, ZBED6, TCAF1, B3GLCT, KALRN, GLP2R, GRB14, ZFAND4, SVIL, SKA2, SHANK2, ARHGAP23, PLEKHG2, SSPN, UBN2, LYSMD3, SP100, NAALADL1, GNAQ, GGT6, CC2D2A, SPRY1, EVC, RNF207, LZTFL1, SPATA6, ATR, COL24A1, IL1RN, PAK1, P4HA1, EPAS1, EFHC1, CARMIL3, OLFML3, ACTG2, LMO4, TRPM7, KIF21B, SNAI1, TRIQK, COL27A1, AMOTL2, APOH, GAS2, ADAMTS16, BRWD3, KMT2A, CHPT1, NUF2, CKAP2, HAUS5, SLX4IP, EHF, PCDHB12, POU2F2, MAGED1, GALNT18, SCFD1, ABCG2, KLHL33, SFRP2, SCRN1, HIPK4, H2BC8, EFCAB11, KLHL28, BRCA2, CEBPD, HP, CHIC1, ANGPT1, C3, DOK2, FBLN5, AHR, CCSAP, SLC68A1, GDPD2, S100A13, KLF7, RAB3D, HASPIN, TNFAIP8, NAB1, MID1, LDHB, CEP72, COL6A5, TPM1, SORBS2, ADGRG6, LOXL2, ZFAND1, MTUS1, COL4A5, PRRX1, MBD5, SV2A, ZMIZ1, ARHGAP18, GPR173, COL28A1, SGO1, TTLL5, ADAM12, TCP11X2, LNPEP, TNMD, CSRP1, ADGRE5, MARCKS, GLIS2, FGF23, ZFX, SH3RF3, PDGFB, VAMP2, IGF1, PARP16, CFAP36, STXBP3, VCAN, EPB41L2, PCDHB14, ENAH, MPHOSPH8, LRRK2, DRC8, LUC7L3, ZSCAN30, EDN1, IFITM3, MED14, PID1, UHRF1, GPER1, MFAP4, E2F8, LUC7L2, ALDH1L2, COL6A2, BRIP1, WT1, SMC5, GFRA2, CENPP, PCDHB15, ETAA1, APP, EFNA5, DSEL, GRK4, FAM111A, MCAM, KRT13, C4B, CDC50A, NEB, XXYLT1, DCLK1, PCDHGA4, ARHGEF19, SULT6B1, CCDC34, ADAMTS2, THBS3, ABLIM1, GALNT9, UPK3B, ATAD5, LMNA, SLF1, ZFP37, SEC16B, CCAR1, IL1R1, SNED1, SACS, ID4, STAG1, TLCD3B, RB1CC1, PBRM1, MFAP5, PTOV1, ODF2L, SKA3, HOXD4, CLVS1, MSH5, PALLD, SCN2A, KIRREL3, MYL6, ANO1, INPP1, DGKI, MTSS2, SSB, RALGAPA1, TTK, SESN1, CARNS1, EGR2, TMOD2, CXCL12, NPFF, FCHSD2, TRIM59, ADAM33, GDA, LTO1, CCDC15, GNAO1, MSMO1, TAS1R2, VAMP5, SEC62, ABCB7, RFTN2, CD248, LMNB1, ANKRD37, FAM193B, ACKR3, RORC, REV3L, NLRP2, UPF3B, SOCS3, HOXC13, CDC42EP5, CDC42EP1, PGGHG, CCL11, GNPTAB, CAV2, MTSS1, MMP9, PHETA2, CHN2, PDGFRL, PCDHGA11, ZNF292, PAPSS2, NAB2, RGL1, ZWILCH, NOD1, TEX9, HMGN5, YME1L1, TLR7, RTL1, PPM1K, PSIP1, PCDHB16, NSDHL, SAA2, CCDC80, COMMD10, CCNB2, PTK2B, SERPINE2, TUBB2B, RTN4RL2, CYP11B1, BUB1, TROAP, RBMX, THOC2, PLAU, PLCD1, MAPK11, ABCA9, OPN1SW, PHKB, DOCK11, CHST12, ANK3, SLC5A9, TSHZ3, RHOJ, CDKN3, KLK10, MAPT, PILRA, NEK1, KIZ, KIF24, SYNPO, GGTA1, TK1, PKIA, SAPCD1, CENPN, SH3PXD2A, NEMP1, MSRA, CCDC82, TMEM44, EFNB1, HELLS, SHANK1, LYRM7, PROX2, SHPRH, PPA2, TRIM24, CFAP46, IRAG1, MT-ND6, SETX, INCENP, ISM1, RABGAP1L, LRP2BP, LRRIQ3, FNBP1L, EFCAB3, PCMTD2, MAPK12, AMOT, GNB4, ATXN7L1, MYL9, HOOK3, RBL2, PLCB3, CIT, GNG12, CDH17, ACBD5, CALD1, MSRB2, MTHFD2L, DPEP2, IQGAP3, DSCC1, PREX2, SEPTIN7, HMGN3, SCN7A, ADAM23, GJB4, APOL6, MXD4, TG, SLIT3, THAP2, PYROXD2, ADAM10, BASP1, LY6D, EIF5B, ADGRA2, IDS, NREP, CALML4, ADD1, COL3A1, MYCBP, LASP1, ATOH8, NR2F6, CFB, DIAPH3, PXMP4, TMEM86B, PFKFB3, CAPN6, ASCC3, TECR, FAM13C, PLTP, DLC1, LRRCC1, MBD4, THRA, TRIM68, KANSL1L, HSPA12A, CACNA1A, SYNPO2, PCDH7, ZZEF1, PNPLA8, GIPC3, HSP90B1, WDR13, TESK2, ORM2, PIEZO2, NUAK2, ETNK1, DUSP8, NOX4, RGS2, GPR135, BCL3, DOCK4, RNFT2, SLC29A1, LOX, THSD7A, EMSY, CDKN2D, SCP2, PDLIM5, PSRC1, TLE2, NDC80, FAR1, CCDC39, PCDHB11, SYNM, TRIB2, TCF4, THY1, AJM1, ASAP3, SCD, ANKRD42, CPLANE2, CLMP, ANG, MTCP1, SMARCA2, EBF1, UBE3A, UPF2, PDZK1IP1, GULP1, SCN10A, EGR1, HAS1, NAPRT, ZDHHC20, SDC3, SBF2, KIF18A, SPATA24, MAP1B, NPR1, CALU, LCN2, NPAS3, STARD4, TNFRSF25, MAGT1, SEC23A, MT-ND1, ITGA1, KCND1, GLT8D2, FAM76B, ASPM, SEMA3B, KCNK3, PLXNB1, PKMYT1, PRICKLE2, MXRA8, PROB1, TRERF1, EPB41L4B, ZHX1, KIF14, PDE4B, RRAS, CDC42BPA, CACNA1G, CELF5, FERMT2, ESR2, MYADM, U2SURP, DACH2, IREB2, IDI1, ABCD2, TTC28, WNT10B, TNFAIP3, FOXM1, SPAG9, LRRC75B, PLEKHG4, TSC22D3, DNM1, GREM2, SNX13, BMAL1, FGFR2, ID3, DENND11, CCDC122, FAM227A, ATXN1, MNS1, PDE1A, LFNG, PTPRF, GCC2, HYCC2, SCLT1, TNFSF13, MT-ND3, ATP2B1, NMUR2, DRP2, UBE2V2, CAV1, LSP1, IRF5, ADAMTS12, TLR6, SERPINB8, PIMREG, STX2, EPHB6, CASP14, STON1, CX3CR1, SPC24, GPSM1, THBS1, SPIDR, TRO, BTBD8, LCORL, KMT2C, SPON1, CASP12, NUAK1, MRNIP, CNGA2, PKP1, MTERF2, NRP2, SULT1A1, RAB40B, COPS2, PRPF39, TICRR, FHL2, FABP5, SOX5, MUC2, MARK1, CCDC167, ASH1L, ARID4B, MEIS1, SYNGAP1, LRIF1, PLEKHA4, HSPG2, RGS5, PGGT1B, GPRIN3, CREB3L1, H2BC4, FSCN1, CTNNAL1, CCN4, ATP11B, PSD3, KIF26B, PRXL2A, ZMAT1, SERTAD3, MICAL1, JADE1, TMEM176B, ANLN, TNFRSF13C, CDON, RRM2, SC5D, MIS18BP1, ADAMTS5, DLK2, CCNE2, NPNT, AFF3, GALE, ACTA1, GXYLT2, ZFP36L1, H2AC19, RNF32, PHEX, CTBS, PLEKHH2, VGLL4, RALGDS, ELAVL2, BCLAF3, PDE1C, CDA, MPP7, DLK1, SIX5, IFT81, RBMS3, CDKN1B, CHML, PSMB9, MED13L, KNTC1, HRCT1, PRKG2, BCL9L, ATP2A3, CENPC, RNF150, ASF1B, ACSL3, KPNA2, H2BC6, RUNX1T1, FAM107A, MGST3, SLC15A2, PIF1, TLR3, SESTD1, ASPN, TENT5B, SESN3, MAP2K6, RIN3, TMEM72, TNNT2, BCL11B, PLXNA2, CNIH2, TRPV2, TIAM1, ATP2B4, MVK, KIF5A, AHDC1, CDKL2, CCL17, XKRX, H1-3, SYT12, PEG10, ELL2, CNTNAP1, ANXA8, CCDC28B, CHST3, LRCH2, PLK1, KIFC1, LGALS2, HACL1, ZBTB4, SH3BP5, RACGAP1, SLC7A7, CERS4, LNX1, IGF2, ITGB3BP, CTDSP2, KIF21A, LDLR, STYX, CASP8AP2, NDRG1, PTAR1, RASSF2, VIM, DGKA, CHRD, PIANP, MYO1A, NEDD4, FASN, XRRA1, SAMD9L, ULBP1, KRIT1, NRGN, CTSO, SLC2A13, PRKCG, SLC39A13, PRCD, CLDN2, ZAN, KLHDC8A, IKBIP, IL13RA2, EHD2, GRK5, YPEL4, ZBTB41, LRRC75A, POLR3GL, CEP135, PITPNM3, CFAP43, RNASE10, UBD, PTPN4, ST3GAL6, ASPA, LIMA1, FAM168A, XRN1, SUSD1, RTL8C, USP18, PMP22, MBNL1, PARM1, MORN2, KMT2E, CARD6, TCF7L1, CRIP2, CYB561, CIP2A, B3GALNT1, ZFHX4, UPRT, ITGA2B, CRISPLD2, PCDHGA2, EPOR, CDH11, VDR, CEP112, CAPS2, ZFPM2, STAT1, TGFBR3L, SH3D19, SFXN2, FAM43A, ATP11C, XIAP, HEG1, PRSS27, MAD2L1, GJA5, ATP6V0A4, PCMTD1, LAMB3, MICAL2, TXNIP, CDC25B, ZGRF1, DDR1, LGALS9, XBP1, RAD50, ALDH6A1, GLIPR1, ANXA6, GBP2, MEIS2, PCDHGA12, PCDHGC4, ADGRD1, RPS6KA3, USP9X, CLDN19, TNFRSF18, BMAL2, PPM1H, LGALS4, BNIP3, SAPCD2, STRN3, RAB30, LBP, MGP, LPCAT2, MAGI2, SPIB, ZFP62, TOP1, TOP2B, CPEB3, ADAMTS1, IGSF9, RO60, SLC17A9, NANOG, ROCK1, UGT1A1, IL6ST, SMC3, GBP6, EML1, FAM20A, CELF2, TMTC3, CREB1, OSR1, DCK, CYB5R3, CDH13, RUNX2, GGN, TBC1D9, TOP2A, BCORL1, TNFAIP6, PROSER3, MBLAC2, TPR, PFKFB1, ZFP90, USP2, MATR3, OAZ3, BMP1, PCDHGB7, RSRC1, DRAM1, DLX2, MUC1, NKTR, GPR88, KIF20A, PCM1, ADAMTS9, KIF23, SLC35F3, BRAF, SYAP1, CEP170, WNT5A, CCNB1, EIF4E3, ADAMTS15, S1PR3, LTBP4, ARMCX4, NEXN, MAMDC4, PCDH19, POLA1, PRRG1, IMPG2, PLD1, KIDINS220, ZHX3, PRXL2C, KRT15, TMF1, ABCD1, PCDHB8, OGN, VEGFD, PTCH1, ARHGEF17, BRCA1, MMP28, AOC3, MTMR7, NHSL1, CCDC88A, SCARA3, CEACAM1, DMXL1, C2CD5, MXD3, STIL, CFAP210, AKNAD1, ITIH2, CARD10, COX20, FLT3LG, BCLAF1, ISLR, AK5, PCDHGB1, ATP8B2, SASS6, TAGLN, PLAC1, AXDND1, H1-2, PROS1, CHD3, ARHGAP33, CASP4, DHCR7, SMAD9, APPL1, EID1, CARF, ADAM9, FAT4, TMEM218, PCDHGB2, GPR85, PHYHD1, CENPI, HLTF, IFITM5, WFDC12, ONECUT2, SCOC, LGALS1, SAMD5, ACAT2, PCYT1B, APOD, GLT8D1, RBP2, CEP162, P2RX3, SOD3, PSD4, RFX2, DDR2, CENPM, TLR1, ZBTB20, CDKL5, CDCA2, TBC1D32, HAUS3, CFAP69, ARHGAP19, AGTPBP1, DLGAP5, GEN1, ITPKB, SACK1D, SH2D3C, SNCG, VCAM1, AOC1, VGLL3, CEP128, SPATA2L, FMN1, NOL4, VPS13A, HEY1, LIFR, RNF144A, CCDC191, CKAP5, SPARC, ZNF148, WDR19, SPTBN1, MPDZ, CTXN1, KLK14, SLIT2, BRCC3, VMA21, AP5M1, TASOR, ERBIN, EIF2AK2, JAK3, KIF15, TMEM175, FBLN1, MID2, ALG6, RBM26, LAMA5, OSMR, NGLY1, CENPK, TBX15, LTBP2, PCDH18, XKR5, ESPL1, C1GALT1, HDAC7, TNR, AGBL3, PRICKLE3, RIGI, CCDC8, ARHGAP31, CAPNS2, SLC66A3, LCAT, GPX1, PAPPA, POLK, NOTCH1, SNX14, UPP2, EXOC5, CCBE1, KIF11, SAT2, TGFBI, NCALD, SMC6, TEAD1, IMPACT, KRT81, ACADM, JAM2, CLN3, TFAP2A, NR1D1, SMARCAD1, LRRC17, SWT1, ADAMTS4, SSBP4, TM7SF2, UNC13A, JAK2, AMMECR1, LMOD1, MAF, BDNF, PRND, TGFB1I1, CREB3L2, SLC8A1, EPB41L4A, COMP, PTN, FANCM, FSBP, OIP5, SEMA6A, SPC25, CRIP1, PCOLCE, NPY4R, TRAF3IP3, AZIN2, MAML3, KLF6, IKZF2, CALCRL, SORBS3, HJURP, GPR75, FBLN2, ATG16L2, LRRC55, A4GALT, PBX1, TRABD2B, SENP7, MICU3, RADX, CHM, TSPYL4, ADAM19, TUBA1A, DUSP14, PTX3, HDX, ROR1, PDK1, LDHD, MMP8, NCAPG, TIAM2, SSBP2, RNPC3, OGT, ADAM22, MAN1C1, ZDHHC9, CCL20, APC, KNL1, SLC12A5, CBLN3, PTGER1, PRELP, CYP46A1, RAPH1, COPZ2, POSTN, FLT1, CDCA3, NR2F2, SUGCT, DLX1, HSPB2, PPP1R12A, PPP1R1B, TNS1, PRICKLE1, ABRACL, FHL1, NYNRIN, LPP, MTFR2, TIA1, MT-ND5, CCDC184, PHACTR1, TAOK1, COL2A1, SETBP1, ANXA1, ANKRD44, BNC1, TBL1XR1, FCRLB, PLP2, MZF1, SEPTIN6, IL3RA, ESYT2, TMEM263, CENPA, PPBP, RHOBTB3, CXCL5, SLC15A3, NSRP1, NRM, CP, PSMB8, LRRC56, MYO7A, MYLK, PORCN, LXN, ZDHHC2, SELENOM, MPP2, FBXO31, KNSTRN, APBA1, RASA1, GSTT1, RNASE4, FMOD, NPAT, TRIP11, HOOK1, HTRA4, ADD2, CCDC18, PTTG1, PRKCA, MYSM1, H3C14, FKBP14, ADARB1, CPLX2, SSBP3, CFAP100, TZMP1, S100A4, ROCK2, HCN3, ILK, BAIAP2L1, GABRE, TNRC6B, HYLS1, ADRA1D, GNA14, MYBL1, SLFN5, ATL3, IL1RAP, CCN2, PDE5A, RIPPLY1

Column: PTR-40-6154-s001.xlsx-Sheet1-Unnamed_171
Genes (185): PARM1, SPP1, ADRA1D, STAT1, EGR1, GLI1, SP100, ATG16L2, MEDAG, ACTA1, PAPPA2, IGF2, IFIT3, MMP9, H2AC11, UPK3B, ITGBL1, IL1RN, JAG1, FHL1, USP18, S100A10, TLR6, DHX58, TMSB4X, SPARCL1, IRAG1, TNMD, RSAD2, SOHLH2, ADAMTS1, PDE2A, MX1, PPL, CLDN19, HOXC13, NDRG1, DUSP6, SNCG, H2BC9, GPR39, CD248, LRRC17, ANPEP, OGN, FZD5, TSPAN32, SH2D3C, SV2A, H3C14, POSTN, DDX60, RASGRF2, BAIAP2L1, NPY4R, EPB41L4B, ADGRE5, DCHS2, MFSD2A, MEGF6, SPRY1, OSR1, FBLN5, PRSS22, ADAMTSL4, H2BC6, GIPR, FXYD1, ERRFI1, CDON, RGS2, ADCY1, NHSL1, GALE, PROKR1, IGF1, PCDH18, SULT1A1, REXO2, GPD1, ASPN, KCNK3, MYL9, CENPF, COL11A1, MX2, GBP3, COL28A1, GBP4, PRICKLE1, FAM227A, PDE1C, IP6K3, APOD, PPP1R3C, PAPOLB, PLAU, NPPB, KRT19, PSD4, SERTAD3, PPARGC1A, ID4, H4C4, TRPV2, EBF3, EGR2, FHL2, FOS, FMOD, EDN1, CDHR1, SH3RF2, LIMS2, H2AC19, ITGA1, CYP4B1, ADAM22, OMD, MUC2, GPR17, IRF7, SLC16A4, ANGPT4, NUAK1, CXCL10, IFI44, GPER1, NR2F6, CYP11B1, ISG15, SLC25A35, TAGLN, TM6SF1, BNC1, NUAK2, MT-ND6, NEXN, PAPPA, KLK10, CLDN15, PRSS27, BCL11B, KIF5A, CSDC2, ARHGAP20, PIF1, MFAP4, CEACAM1, NPR3, GJB5, SPON2, NOL4L, TAFA5, ACTG2, FAM107A, IFIT1, SMOC2, PCDHGC4, LLGL2, H3C2, RASSF4, GPHA2, FOXO6, PCOLCE2, PLEKHA4, FAM135B, GAS2, SLC1A3, KRT13, COXFA4L2, GBP7, ACTA2, SAMD9L, OAS2, AHDC1, PTN, TG, MAP2K6, H2BC4, VGLL3, H1-3, ARL5C, TUBB2B, APOH

Column: PTR-40-6154-s001.xlsx-Sheet1-Unnamed_173
Genes (815): S1PR3, KCTD11, COL1A1, IFI44, COL6A3, FABP5, KCNN3, CSDC2, H3C10, BGN, RNASEL, CYP46A1, NOD1, TIMP3, SLC16A4, CMPK2, NPR3, SPRY4, KIF20A, PTGER1, OASL, HSPB6, PRSS23, RASGRP3, XAF1, FMN1, SNAI2, GJB4, VEPH1, DCHS2, PLSCR2, TM7SF2, DHCR7, AACS, FLRT2, WNT6, EPHB6, LRRC75B, H1-3, RAB3D, GARIN1B, DENND2D, MARCKS, SPON2, RTN4RL2, MAF, SOCS2, ITGA11, SPRY1, ADAMTS15, POSTN, ZBP1, CSRP1, PLEKHA4, PREX2, CLDN9, ADAMTSL4, GPR88, FXYD3, GPR146, ACSL3, CNIH2, PDK1, ACOT11, SC5D, MEGF6, ADAM23, TLCD3B, ERRFI1, COL11A1, CEACAM1, SNED1, RGS11, COL6A5, DBT, GAS2, INSIG1, YPEL4, SYT13, LFNG, CNGA2, CACNA1G, EGR1, BTD, OAS2, CAPN5, SMTN, RFX2, GPX1, SPARCL1, PROKR1, ISG15, LNX1, KCTD21, GDPD3, DYNLL1, TRAF3IP3, IL34, CD34, GAS6, PLEKHG4, PTPRF, HSPA1B, PLXNA4, MAN2A1, AURKA, GGT7, PAPPA2, VAMP2, SLC5A9, GRIA1, CYP4B1, NTRK3, PCOLCE, FZD5, NUAK1, RAB40B, CENPF, RRAS, ECM1, LDLR, PMVK, SEMA3F, STAT2, DGKI, HIGD1A, HOXA2, ABI3BP, ADD2, TGFBI, GALNT9, ACTA1, ACLY, SPACA6, FBLN2, ELOVL6, PLEKHA6, S100A4, ARHGEF39, RASL11B, FDFT1, ABCA4, LGALS1, ADAMTS9, NR2F2, H2BC4, WNT4, LSS, S100A10, EFNB1, H3C14, MVK, CLU, TOB1, RHOV, EBF1, DPF1, MBLAC2, GPC4, BNIP3, FHL3, ADGRG1, TLE2, ARSJ, PLAT, APOH, CLCN6, SHROOM3, MX1, PCDH18, DMKN, SMAD9, TRO, PDZK1IP1, RAB3A, GLI1, EDN1, ASS1, DNAJC22, NIBAN1, MYL6, CALM3, MAN1C1, TMEM86B, H2AC6, CAV2, CDC42EP5, FBXO5, FAM107A, SEMA7A, MMAB, CUBN, EGR2, TDRKH, TSPAN32, H4C4, GYS1, SP100, TAGLN, RBP2, ANKRD37, SMOC2, IDI1, FOSB, ALDH4A1, TMEM184A, SNCG, CDHR1, WDR72, USP18, BCORL1, SERPINB8, SELENOP, MFAP4, SQLE, CXCL17, IFIT1, ISM1, OAF, CNN2, COL1A2, RNASE10, CORO2B, SERPING1, RTL1, KRT13, NDRG4, COL4A5, LRP2BP, GLRX, TCAF2, CISH, PPP1R3B, EGLN3, SAMD9L, SEMA4G, CRISPLD2, VAMP5, CCND1, FHL1, PRELID2, TPM4, SCN7A, SOD3, FOXO6, NRGN, LLGL2, MAP3K6, MYL9, KLF12, H2AC11, HERC3, WFDC12, LIPG, TM6SF1, MAPT, KLHDC8A, PLK1, SNAI1, PFKFB4, COL5A3, LIMS2, SEMA3B, COMP, RAB27A, PLP2, CBLN3, TRPV2, AFF3, S100A11, TLR1, NUAK2, IZUMO4, CHST3, COL2A1, PAQR4, CXCL10, RTP4, CFAP119, LGALS3BP, TCP11L2, BAHCC1, SORCS1, NOL4L, FGFR3, H1-4, VIM, SPP1, PODNL1, P4HA1, CHRD, OMD, ENO3, CDKN2D, CLDN15, BNC1, MOB3A, ERG28, IFITM1, NPNT, BCL11B, COL3A1, UNC13C, FAM161A, TMSB4X, SSC5D, VILL, H3-5, ANXA6, AMOT, FAT2, ANXA8, MFAP5, PSD4, GPC3, THPO, NUSAP1, PIF1, SLA2, ANGPT4, PRICKLE1, CYP51A1, DYSF, FAM135B, TNMD, PGAM1, SERPINE2, AJM1, GDPD2, GALNT18, NSDHL, GNGT2, MUC2, CEP295NL, UPK3B, GNG8, SPIB, TNC, GJB5, OXCT1, DDX60, PFKP, PADI2, ATP1B2, ARHGEF15, CAV1, COL6A2, CHST12, CDA, NREP, RIN3, EGFL7, TIMP1, VEGFD, GBP4, PAX8, DEPDC1, GGN, S100A6, ABCB11, H2BC8, CALHM5, CCDC8, TPI1, LGI4, CD248, MMP17, FBLN5, MYCBP, RASSF4, ACTN3, PALM3, ACSS2, HMGCR, ARHGAP18, GGT6, LAMB3, CD74, GFRA2, FOXS1, PDE5A, IGF1, CCNF, TPM1, SACK1D, FBN1, RNF144B, HMMR, PLAC1, GLIPR2, LXN, MINDY2, OLFML3, HSPB2, CDO1, DLC1, KLK10, IRF5, SULT1A1, COL6A1, PHYHIPL, CDC20, FXYD5, GSTT1, NPY4R, SOHLH2, FAM13C, BAIAP2L1, TLCD1, FLT1, MSMO1, ABHD14B, CASP14, TST, DISP2, NPPB, HOXC13, LAMA4, RBP1, ABLIM1, KCND1, DHX58, TUBA1C, CDCA3, RARA, PRC1, FADS3, SLIT3, TSPYL4, FAM114A1, ICAM5, BCL9L, ADHFE1, TGFB3, LY6D, LCTL, NPPA, PKP1, STAT1, GPER1, STARD10, IL1RN, THY1, RIPPLY1, GNA14, HSD11B1, ULBP1, VGLL3, FOS, ITGB4, IFITM2, ITGBL1, ZBTB7C, SH3TC2, ZNF414, HACD4, ABCD1, SSC4D, JAG1, RUBCNL, PPARGC1A, EPHB3, HEXIM2, ATP6V0A4, TCEA3, CCL17, XPNPEP2, TUBB2B, SMIM40, NAB2, FGFR2, AQP5, EHD2, PFKL, PRSS27, ADAMTS1, ACTG1, FAM162A, S100A1, SPATA2L, EBF3, GPHA2, SAP25, KRT83, GAPDH, ASPN, ADAMTS16, GBGT1, SEMA6D, CALML4, IRF7, FSCN1, CARNS1, RASSF7, LCP1, KRT15, GPC6, FUT7, DUSP6, PTPN6, S100A16, HSD17B7, IQCN, TLR7, CHADL, ENO2, CCDC74A, FNDC1, FAT4, EPHA4, LBH, ADAM8, PWWP3B, PDGFRL, GRB14, SPATA24, MAP2K6, MTURN, TLR3, PTK2B, SLC16A3, MID1, IGF2, LRRC17, CDKL2, TRPM6, SIX5, NCAM1, PARM1, TG, KRT19, VDR, SMARCA1, ITGA1, THRA, ARMC2, TMSB10, COL8A1, MVD, MAPKAPK3, MYADM, RGS2, OLFML2B, MMP9, PCYT1B, SYNM, AHDC1, ACTG2, CLDN2, PRADC1, LDHA, SEPTIN11, CARD10, CHST1, LGALS2, SLAMF8, CDC42EP2, CYP11B1, ADGRE5, TOR4A, IP6K3, PRSS22, CDKL5, PRKAG3, GBP7, FXYD1, NLRP2, AQP1, SCN10A, MX2, HMGN5, KCNK3, ILK, COL28A1, PDE8B, NHERF1, ACAT2, DNAAF3, KLK14, PLEKHG2, ANXA2, TUBA1A, GRPR, MXD3, GNAI2, PDE1C, PDGFB, ARNT2, P4HA3, LGALS9, MCUB, ZBTB16, BST1, PPP1R3C, MPP2, NR2F6, OSTN, CELF5, FMOD, ARAP1, FKBP1B, GPSM3, CCNA2, CLDN19, PCDHGC4, GLT8D2, KMT5C, JARID2, ALOX5AP, UBE2L6, OGN, ANKLE1, ATP2B4, UBE2C, SMAD6, S100A13, PNP, SERTAD1, NAALAD2, AP1S2, KIRREL3, EGLN1, NDRG1, KIF14, ASPM, NRBP2, SVEP1, KCTD7, HMGCS1, MRGPRF, DHCR24, SUSD2, SPARC, HYLS1, H2BC6, DRC2, DQX1, TENT5B, DPEP2, GIPC3, RGS8, TCF7L1, FZD1, PCOLCE2, STARD4, ATOSB, SFRP2, GBP3, COXFA4L2, KLF8, NR1D1, HCFC1R1, ARHGAP20, NEK8, GAS7, SORBS2, MAP3K14, OPN1SW, MYLK, IGFBP6, KIF5A, PID1, HOXA3, PTN, ME3, APOL6, ID1, TRPV1, APOD, CDON, COPZ2, KYAT3, CYB561, SSBP3, CYGB, NOTCH1, P4HA2, TRABD2B, SV2A, DUSP5, LTBP2, SERTAD3, SH3GL3, SDC3, SOX9, NFATC2, CRIP1, EMP1, CLMN, NHSL1, APLN, TBX15, SCRN1, SH2D3C, SELENOW, CCDC28B, FZD4, ARHGAP33, LPIN1, TPM2, PRELP, ECSCR, CHN2, CDC25C, THSD7A, TAS1R2, ANO1, IL11, PRR22, HOXD3, CDKN3, HACD2, RAB3IL1, PSMB9, IRAG1, CACNA1A, AFAP1L2, PCYT2, RSU1, EGR3, PAPOLB, CDH13, NHSL2, PIPOX, SLC1A3, RADIL, WT1, HSF2BP, COL5A1, TIPE1, GCAT, GPR39, TBXA2R, ABCC3, CRYAB, IFIT3, PTMS, CCL5, EFCAB3, KRT7, PKNOX2, SH3RF2, TMEM45A, TUBB4B, TMEM95, E2F8, FST, MTSS1, GALE, TGFB1I1, ISLR, EMILIN2, RBM20, MKI67, GALNT15, GFRA1, KAZALD1, HACL1, GREM2, ARHGAP29, RARRES2, TNFRSF18, ORM1, CERS4, HTRA4, PTPN13, H2AX, NOTCH3, FHL2, TFAP2A, CCL11, ADAMTS12, H2BC9, S100G, APLP2, PIANP, MGST3, TAFA5, NOG, PLA1A, NXPH4, COX20, ANKRD1, DLK1, FZD2, MMP28, TEC, RNF213, PHF19, NEXN, CYB5R3, TROAP, ANKRD55, RSAD2, FDPS, ABCA9, PPP1R13L, ADRA1D, CAPN6, AOC3, MEDAG, DEPP1, RINL, ACTA2, ETV1, ANPEP, ARHGAP19, ITIH2, PPL, PILRA, OSR1, LMOD1, GLIS2, PLAU, EPB41L4B
